Paper: PMC11910213
Source: Rummagene, which extracts columns of genes from supplementary tables. Genes are given as human symbols even where the study used another organism, and not in the table's order.

Column: jci-135-184283-s141.xlsx-Fig_3B-Fig_3B; jci-135-184283-s141.xlsx-Fig_3C-Fig_3C; jci-135-184283-s141.xlsx-Sup_Fig_3B-Unnamed_1; jci-135-184283-s141.xlsx-Sup_Fig_3C-Sup_Fig_3C
Genes (1417): AAK1, ABAT, ABCA1, ABCA4, ABCB1, ABCB11, ABCB4, ABCB5, ABCB6, ABCB7, ABCB8, ABCC1, ABCC10, ABCC11, ABCC12, ABCC2, ABCC3, ABCC4, ABCC5, ABCC6, ABCC8, ABCC9, ABCG1, ABCG2, ABHD12, ABHD16A, ABL1, ABL2, ACE, ACHE, ACVR1, ACVR1B, ACVRL1, ADA, ADAM10, ADAM12, ADAM17, ADAM9, ADCY1, ADCY5, ADH1A, ADH1B, ADH1C, ADH4, ADH5, ADH6, ADH7, ADHFE1, ADORA1, ADORA2A, ADORA2B, ADORA3, ADRA1A, ADRA1B, ADRA1D, ADRA2A, ADRA2B, ADRA2C, ADRB1, ADRB2, ADRB3, AFP, AGTR1, AGTR2, AHR, AKR1A1, AKR1B1, AKR1B10, AKR1C1, AKR1C3, AKT1, AKT2, AKT3, ALDH1A1, ALDH1A2, ALDH1A3, ALDH1B1, ALDH2, ALDH3A1, ALDH3A2, ALDH3B2, ALDH4A1, ALDH5A1, ALDH6A1, ALDH7A1, ALDH8A1, ALDH9A1, ALK, ALOX15, ALOX5, ALOX5AP, AMD1, AMY2A, ANGPT1, ANGPT2, ANKK1, AOC3, AOX1, APEX1, APH1A, APH1B, APOB, APP, AR, ARNT, ARSA, ATP1A1, ATP1A2, ATP1A3, ATP1A4, ATP4A, ATP4B, ATP7A, ATP7B, AURKA, AURKAIP1, AURKB, AURKC, AVPR1A, AVPR1B, AVPR2, AXL, BACE1, BCHE, BCL2, BCL2L1, BCR, BDKRB1, BDKRB2, BIRC2, BIRC3, BLK, BLM, BMP2K, BMPR1B, BMX, BRAF, BRSK1, BRSK2, BSG, BTK, C5, CA1, CA12, CA13, CA14, CA2, CA3, CA4, CA5A, CA5B, CA6, CA7, CA9, CACNA1B, CACNA1C, CACNA1D, CACNA1F, CACNA1G, CACNA1H, CACNA1I, CACNA1S, CACNA2D1, CACNA2D2, CALCA, CALCR, CALCRL, CAMK1D, CAMK2A, CAMK2B, CAMK2D, CAMK2G, CAMKK1, CAMKK2, CASP1, CASP8, CASR, CAT, CBR1, CBR3, CCKAR, CCKBR, CCL11, CCL2, CCN2, CCNA1, CCNA2, CCNB1, CCNB2, CCNB3, CCND1, CCND2, CCND3, CCNE1, CCNE2, CCNT1, CCR1, CCR2, CCR4, CCR5, CCR9, CD14, CD19, CD2, CD200, CD22, CD248, CD274, CD276, CD28, CD33, CD37, CD38, CD3E, CD4, CD40, CD40LG, CD44, CD5, CD52, CD55, CD6, CD70, CD74, CD79B, CD80, CD86, CDA, CDH2, CDH3, CDK1, CDK13, CDK16, CDK19, CDK2, CDK4, CDK5, CDK5R1, CDK6, CDK7, CDK8, CDK9, CDKL2, CDKL5, CEACAM3, CEACAM5, CEACAM6, CELA1, CES1, CES2, CETP, CFD, CFTR, CHAT, CHEK1, CHEK2, CHRM1, CHRM2, CHRM3, CHRM4, CHRM5, CHRNA1, CHRNA2, CHRNA3, CHRNA4, CHRNA7, CHRNB1, CHRNB2, CHRNB4, CHRND, CHRNE, CHRNG, CHST1, CHST10, CHST11, CHST12, CHST13, CHST2, CHST3, CHST4, CHST5, CHST6, CHST7, CHST8, CHST9, CHUK, CILK1, CIT, CLCA1, CLCA2, CLCA4, CLCN2, CLDN18, CLK1, CLK2, CLK4, CMA1, CNR1, CNR2, COMT, CPS1, CRHR1, CRIPTO, CRLF2, CSF1, CSF1R, CSF2, CSF2RA, CSF3R, CSK, CSNK1A1, CSNK1D, CSNK1E, CSNK2A1, CTLA4, CTSB, CTSD, CTSE, CTSK, CTSL, CTSS, CTSV, CXCL10, CXCL8, CXCR1, CXCR2, CXCR4, CXCR5, CYB5R3, CYP11A1, CYP11B1, CYP11B2, CYP17A1, CYP19A1, CYP1A1, CYP1A2, CYP1B1, CYP20A1, CYP24A1, CYP26A1, CYP26C1, CYP27A1, CYP27B1, CYP2A13, CYP2A6, CYP2A7, CYP2B6, CYP2C18, CYP2C19, CYP2C8, CYP2C9, CYP2D6, CYP2E1, CYP2F1, CYP2J2, CYP2R1, CYP2S1, CYP39A1, CYP3A4, CYP3A43, CYP3A5, CYP3A7, CYP46A1, CYP4A11, CYP4B1, CYP4F11, CYP4F12, CYP4F2, CYP4F3, CYP4F8, CYP4Z1, CYP51A1, CYP7A1, CYP7B1, CYP8B1, CYSLTR1, DAGLA, DAGLB, DAPK1, DAPK2, DAPK3, DCLK1, DCLK3, DCPS, DDC, DDO, DDR1, DDR2, DHCR7, DHFR, DHODH, DHRS1, DHRS12, DHRS13, DHRS2, DHRS3, DHRS4, DHRS4L2, DHRS7, DHRS7B, DHRS7C, DHRS9, DHRSX, DIO1, DKK1, DLK1, DLL4, DMD, DMPK, DNMT1, DNMT3A, DPEP1, DPP4, DPP9, DPYD, DRD1, DRD2, DRD3, DRD4, DRD5, DSTYK, DYRK1A, DYRK1B, DYRK2, EBP, EBPL, EDNRA, EDNRB, EEF2, EGFL7, EGFR, EGLN1, EGLN2, EGLN3, EIF2AK4, EIF4E, ELANE, ENG, EPCAM, EPHA1, EPHA10, EPHA2, EPHA3, EPHA4, EPHA5, EPHA6, EPHA7, EPHA8, EPHB1, EPHB2, EPHB3, EPHB4, EPHB6, EPHX1, EPHX2, EPOR, ERBB2, ERBB3, ERBB4, EREG, ERN1, ESR1, ESR2, ESRRA, ESRRB, F10, F2, F2R, F3, F5, F7, F8, FAAH, FABP1, FAP, FASN, FCER2, FCGR1A, FCGR2B, FDFT1, FDPS, FER, FFAR1, FGA, FGB, FGF1, FGF16, FGF18, FGF2, FGF4, FGFR1, FGFR2, FGFR3, FGFR4, FGG, FGR, FKBP1A, FKBP1B, FKBP4, FKBP5, FLT1, FLT3, FLT4, FMO1, FMO2, FMO3, FMO4, FMO5, FN1, FNTA, FNTB, FOLH1, FOLR1, FRK, FSHR, FYN, GAA, GABBR1, GABBR2, GABRA1, GABRA2, GABRA3, GABRA4, GABRA5, GABRA6, GABRB1, GABRB2, GABRB3, GABRG1, GABRG2, GABRG3, GAK, GANAB, GART, GBA1, GC, GCGR, GFER, GGCX, GHR, GHRHR, GHRL, GHSR, GIPR, GLA, GLP1R, GLP2R, GLRA1, GLUL, GMNN, GNRHR, GPA33, GPBAR1, GPC3, GPD2, GPER1, GPNMB, GPR17, GPR35, GPX1, GPX2, GPX3, GPX4, GPX6, GPX7, GRIA1, GRIA2, GRIA3, GRIA4, GRIK1, GRIK2, GRIK3, GRIK4, GRIK5, GRIN1, GRIN2A, GRIN2B, GRIN2C, GRIN2D, GRIN3A, GRIN3B, GRK1, GRK2, GRK4, GRK7, GRM1, GRM2, GRM3, GRM5, GRM8, GSK3A, GSK3B, GSR, GSS, GSTA1, GSTA2, GSTA3, GSTA4, GSTA5, GSTCD, GSTK1, GSTM1, GSTM2, GSTM3, GSTM4, GSTM5, GSTO1, GSTO2, GSTP1, GSTT1, GSTT2B, GSTZ1, GUCY1B1, GUCY2C, H1-0, H1-1, H1-2, H1-4, H1-5, HAGH, HAMP, HBEGF, HCAR2, HCK, HCRTR1, HCRTR2, HDAC1, HDAC10, HDAC11, HDAC2, HDAC3, HDAC4, HDAC5, HDAC6, HDAC7, HDAC8, HDAC9, HGF, HIF1A, HIPK1, HIPK2, HIPK3, HIPK4, HLA-A, HLA-DRA, HLA-DRB1, HLA-DRB5, HMGCR, HNF4A, HNMT, HPD, HRAS, HRH1, HRH2, HRH3, HRH4, HSD11B1, HSD11B2, HSD17B1, HSD17B10, HSD17B11, HSD17B14, HSD3B2, HSP90AA1, HSP90AB1, HSPB1, HTR1A, HTR1B, HTR1D, HTR1E, HTR1F, HTR2A, HTR2B, HTR2C, HTR3A, HTR3B, HTR3C, HTR3D, HTR3E, HTR4, HTR5A, HTR6, HTR7, HTT, IAPP, IARS1, ICAM1, ICAM3, ICOS, ICOSLG, IFNA1, IFNA10, IFNA2, IFNA4, IFNA5, IFNA6, IFNA7, IFNA8, IFNAR1, IFNAR2, IFNG, IFNGR1, IFNGR2, IGF1, IGF1R, IGF2, IKBKB, IKBKE, IL10, IL11RA, IL12B, IL12RB1, IL13, IL15, IL17A, IL17F, IL17RA, IL18, IL1A, IL1B, IL1R1, IL1R2, IL2, IL22, IL23A, IL2RA, IL2RB, IL3RA, IL4, IL4R, IL5, IL5RA, IL6, IL6R, IL6ST, IL9, IMPA1, IMPDH1, IMPDH2, INHBA, INSR, IRAK1, IRAK3, IRAK4, ITGA2, ITGA2B, ITGA4, ITGA5, ITGAE, ITGAL, ITGAV, ITGB1, ITGB2, ITGB3, ITGB5, ITGB6, ITGB7, ITK, JAK1, JAK2, JAK3, KCNH2, KCNJ11, KCNJ8, KCNK10, KCNK18, KCNK2, KCNK3, KCNK9, KCNN4, KCNQ1, KCNQ2, KCNQ3, KCNQ4, KCNQ5, KDR, KEAP1, KIF11, KIR2DL1, KIR2DL3, KIR2DL4, KIT, KLKB1, KMT2A, KRT18, KRT19, KRT8, L3MBTL1, LACTB, LAMA1, LAMA2, LAMA3, LAMA4, LAMA5, LAMB1, LAMB2, LAMB3, LAMB4, LAMC1, LAMC2, LAMC3, LAP3, LATS1, LATS2, LCK, LHCGR, LIMK2, LINGO1, LIPF, LMNA, LPAR1, LPAR2, LRRK2, LTA, LTA4H, LTB, LTB4R, LTBR, LTK, LYN, MADCAM1, MAG, MAGEA3, MAK, MAN2B1, MAOA, MAOB, MAP2K1, MAP2K2, MAP2K3, MAP2K4, MAP2K5, MAP2K6, MAP2K7, MAP3K10, MAP3K11, MAP3K12, MAP3K13, MAP3K15, MAP3K19, MAP3K2, MAP3K20, MAP3K3, MAP3K4, MAP3K5, MAP3K7, MAP3K9, MAP4K1, MAP4K2, MAP4K3, MAP4K4, MAP4K5, MAPK1, MAPK10, MAPK11, MAPK12, MAPK13, MAPK14, MAPK15, MAPK3, MAPK8, MAPK9, MAPT, MARK1, MARK2, MARK3, MARK4, MAST1, MAT1A, MATK, MBNL1, MC1R, MC2R, MC3R, MC4R, MC5R, MCAM, MDM2, MELK, MERTK, MET, METAP1, METAP2, MGAM, MGMT, MGST1, MGST2, MGST3, MINK1, MKNK1, MKNK2, MLNR, MME, MMP1, MMP13, MMP14, MMP15, MMP16, MMP17, MMP2, MMP26, MMP3, MMP7, MMP8, MMP9, MPL, MPO, MS4A1, MSLN, MST1R, MSTN, MTNR1A, MTNR1B, MTOR, MTTP, MUC1, MUC16, MUC5AC, MUSK, MYH6, MYH7, MYLK, MYLK2, MYLK3, MYLK4, MYT1, NAT1, NAT2, NCAM1, NCOR2, NCSTN, NECTIN4, NEK2, NFKB1, NGF, NGFR, NISCH, NNMT, NOS1, NOS2, NOS3, NOTCH1, NPC1, NPC1L1, NPPA, NPR1, NPSR1, NPY5R, NQO1, NQO2, NR1H4, NR1I2, NR1I3, NR3C1, NR3C2, NRP1, NT5E, NTRK1, NTRK2, NTRK3, NTSR1, NUAK1, NUAK2, ODC1, OPRD1, OPRK1, OPRL1, OPRM1, OXTR, P2RX1, P2RY12, P2RY2, P4HTM, PAH, PAK1, PAK2, PAK3, PAK4, PAK5, PAK6, PARP1, PARP2, PCSK9, PDCD1, PDCD1LG2, PDCD4, PDE10A, PDE11A, PDE3A, PDE3B, PDE4A, PDE4B, PDE4C, PDE4D, PDE5A, PDE6C, PDE7A, PDE7B, PDE8A, PDE8B, PDF, PDGFRA, PDGFRB, PDPK1, PGA5, PGF, PGR, PHKG1, PHKG2, PIGF, PIK3CA, PIK3CB, PIK3CD, PIK3CG, PIM1, PIM2, PIM3, PIP4K2B, PIP5K1A, PKM, PKN1, PKN2, PLA2G10, PLA2G2A, PLA2G2D, PLA2G2E, PLA2G4A, PLA2G7, PLAT, PLD1, PLG, PLGLB2, PLK1, PLK4, PMEL, PMP22, PNLIP, PNMT, PNP, POLA1, POLD1, POLE, PON1, PON2, PON3, POR, PORCN, PPARA, PPARD, PPARG, PPAT, PPIA, PPIB, PPID, PPP3CA, PRAME, PRCP, PRKAA1, PRKAA2, PRKACA, PRKCA, PRKCB, PRKCD, PRKCE, PRKCG, PRKCH, PRKCI, PRKCQ, PRKCZ, PRKD1, PRKD2, PRKD3, PRKG2, PRKX, PRLR, PRP4K, PRPF4, PRSS1, PSCA, PSEN1, PSEN2, PSENEN, PSMB1, PSMB2, PSMB5, PSMB8, PTAFR, PTGDR, PTGDR2, PTGER1, PTGER2, PTGER3, PTGER4, PTGES, PTGFR, PTGIR, PTGS1, PTGS2, PTH1R, PTHLH, PTK2, PTK2B, PTK6, PTPN7, PTPRC, RAB9A, RAF1, RAMP1, RARA, RARB, RARG, RECQL, REN, RET, RHD, RIOK1, RIOK2, RIOK3, RIPK1, RIPK2, RIPK4, ROCK1, ROCK2, RORC, ROS1, RPS6KA1, RPS6KA2, RPS6KA3, RPS6KA4, RPS6KA5, RPS6KA6, RPS6KB1, RRM1, RRM2, RTN4, RXRA, RXRB, RXRG, RYR1, RYR3, S1PR1, S1PR2, S1PR3, S1PR4, S1PR5, SCN10A, SCN11A, SCN1A, SCN2A, SCN3A, SCN4A, SCN5A, SCN7A, SCN8A, SCN9A, SCNN1A, SCTR, SDC1, SELE, SELL, SELP, SERPINA7, SERPINC1, SF3B3, SGK3, SHBG, SHH, SI, SIGMAR1, SIK1, SIK2, SIK3, SIRT1, SLAMF7, SLC10A1, SLC10A2, SLC12A1, SLC12A3, SLC13A1, SLC13A2, SLC13A3, SLC15A1, SLC15A2, SLC16A1, SLC18A2, SLC19A1, SLC1A1, SLC22A1, SLC22A10, SLC22A11, SLC22A12, SLC22A13, SLC22A14, SLC22A15, SLC22A16, SLC22A17, SLC22A2, SLC22A3, SLC22A4, SLC22A5, SLC22A6, SLC22A7, SLC22A8, SLC22A9, SLC27A1, SLC28A1, SLC28A2, SLC28A3, SLC29A1, SLC29A2, SLC2A4, SLC2A5, SLC34A2, SLC40A1, SLC44A4, SLC47A1, SLC47A2, SLC5A1, SLC5A2, SLC5A4, SLC5A6, SLC67A1, SLC6A1, SLC6A2, SLC6A3, SLC6A4, SLC6A6, SLC6A9, SLC7A5, SLC7A7, SLC7A8, SLC9A1, SLC9A3, SLCO1A2, SLCO1B1, SLCO1B3, SLCO1C1, SLCO2A1, SLCO2B1, SLCO3A1, SLCO4A1, SLCO4C1, SLCO5A1, SLCO6A1, SLK, SMN1, SMO, SNAP25, SOD1, SOD2, SOD3, SOST, SPP1, SQLE, SRC, SRD5A1, SRD5A2, SRD5A3, SRMS, SRPK1, SRPK2, SRPK3, SST, SSTR1, SSTR2, SSTR3, SSTR4, SSTR5, STAT3, STEAP1, STK10, STK11, STK16, STK17A, STK17B, STK24, STK25, STK26, STK3, STK33, STK35, STK4, STS, SULF1, SULT1A1, SULT1A2, SULT1A3, SULT1B1, SULT1C2, SULT1E1, SULT2A1, SULT2B1, SULT4A1, SV2A, SYK, TAAR1, TACR1, TACR2, TACR3, TAF1A, TAOK1, TAOK3, TBK1, TBXA2R, TBXAS1, TDP1, TEC, TEK, TESK1, TFRC, TGFA, TGFB1, TGFB2, TGFB3, TGFBR1, TGFBR2, TH, THPO, THRA, THRB, TIE1, TK1, TLK2, TLR7, TLR9, TNC, TNF, TNFRSF10A, TNFRSF10B, TNFRSF12A, TNFRSF13C, TNFRSF18, TNFRSF1A, TNFRSF4, TNFRSF8, TNFRSF9, TNFSF11, TNFSF12, TNFSF13B, TNFSF14, TNFSF4, TNIK, TNK1, TNK2, TNKS2, TNNI3K, TOP1, TOP1MT, TOP2A, TOP2B, TP53, TPBG, TPMT, TPO, TRHR, TRPA1, TRPM8, TRPV1, TRPV3, TSG101, TSHR, TSLP, TSSK1B, TTK, TTR, TUBB, TUBB1, TUBB2A, TUBB2B, TUBB3, TUBB4A, TUBB4B, TUBB6, TXK, TXNRD1, TYK2, TYMS, TYR, TYRO3, TYRP1, UGCG, UGT1A1, UGT1A10, UGT1A3, UGT1A4, UGT1A5, UGT1A6, UGT1A7, UGT1A8, UGT1A9, UGT2A1, UGT2B10, UGT2B11, UGT2B15, UGT2B17, UGT2B28, UGT2B4, UGT2B7, UGT8, ULK1, ULK2, ULK3, UTS2R, VAMP2, VDR, VEGFA, VEGFB, VIM, VKORC1, VRK2, VWF, WEE2, WT1, XDH, XIAP, YES1, ZAP70
